Source: Rummagene, which extracts columns of genes from supplementary tables. Genes are given as human symbols even where the study used another organism, and not in the table's order.

Genes (5): CDKN2A KIT NF1 NRAS PTEN
Column: v1.xml-Table-Mutation

Paper: PMC6191351
